Gene lists read by software from the paper's tables and supplementary files (Rummagene). Names were converted to human gene symbols, whatever the organism studied; row order is not kept.

Genes (5): ID1, UNK, MCAT, ADK, COX5A
Column: pone.0206851.s001.docx-0-Origin
Caption: (n = 8), Dolly Varden (n = 8), and lake trout (n = 3; **S1 Table**)  Sample information for ITSI sequence data generated for developing the improved bull trout eDNA assay including species, sample size (n), country or state (UNK if unknown), waterbody, sequence length (number of nucleotides), and GenBank accession number.Total samples: Arctic char (n = 1), brook trout (n = 10), bull trout (n = 8), Dolly Varden (n = 8), and lake trout (n = 3).(DOCX)  Click here for additional data file

Paper: PMC6219789
